Source: Rummagene, which extracts columns of genes from supplementary tables. Genes are given as human symbols even where the study used another organism, and not in the table's order.

Genes (9): RPS16 RPS17 RPS18 RPS19 RPS20 RPS21 RPS23 RPS24 RPS25
Column: RA-015-D5RA04446D-s001.pdf-1-Unnamed_7

Paper: PMC12302126
